Paper: PMC8620367
Gene lists read by software from the paper's tables and supplementary files (Rummagene). Names were converted to human gene symbols, whatever the organism studied; row order is not kept.

Column: molecules-26-06886.nxml--No
Caption: A total of 12 compounds were identified, including 3 phenolic acids and 9 flavonoids (**Table 2**)  Identification of the chemical constituents in CPF by HPLC-ESI-Q-TOF-MS/MSP1P2P3F4F5F6F7F8F9F11F12F13
Genes (7): ATP5PF F12 F5 F9 F11 F8 F7
